Source: Rummagene, which extracts columns of genes from supplementary tables. Genes are given as human symbols even where the study used another organism, and not in the table's order.

Genes (200): PIK3R5, HNRNPF, PA2G4, NIP7, KLHL12, FOXP3, HNRNPK, ENTPD1, TAS2R60, ENTPD3, CDKN1A, HGS, GRM1, MAPK8, RHOB, SRSF5, DCAF13, CENPA, ARHGAP1, PTGS2, CD36, P2RY6, FPR2, YBX1, SNAP91, GNA15, CHD4, POLA2, EPS15, CXCL2, C3AR1, IRF1, OXER1, LPAR5, TGFB1I1, RELB, MORF4L1, UTP14C, CENPE, JAK3, MED23, POLR2F, HLA-DRB1, NCBP2, PSMB1, TNFRSF1A, NMUR2, NFATC1, ACTA1, GTF2H3, MTNR1B, CLASP2, SRSF2, FOXO1, OPRL1, A2M, MED31, HRH1, E2F2, MMP1, ARHGAP44, P2RY13, ARHGEF17, RELA, CXCL11, MED24, ICAM1, PSME1, CXCL8, CUL3, FARS2, HNRNPL, PIK3CG, FFAR2, NMS, AGTR1, POLR2J, AP2S1, NME7, TRIO, TIMP1, HDAC8, IL4, PROKR2, NMUR1, SRSF7, CXCL3, RBPJ, TAS2R43, NUF2, PSMB4, S1PR4, NSA2, CXCL1, AP1B1, CDK19, PPARG, TOP2A, SINHCAF, ARID4B, HDAC5, ITGB2, NOTCH2, RGS1, MED11, CHD5, ARHGEF7, POLE2, POLR2I, PMCH, CXCR4, FBXW7, CXCL9, ALYREF, B9D2, HDAC3, MAPK9, TNF, PHF5A, SNRPG, POLR2G, POLR2C, MCF2, EZR, DEPDC1B, GPR17, RHOT2, TAS2R5, EPN1, CCL20, CRKL, MED12, FPR3, ITGB7, MTA2, NCOA2, PDS5B, AHCTF1, TIAM2, RB1, CXCL16, IL1B, APP, PDS5A, VAV3, ANXA1, FFAR3, BIRC5, LPAR2, WDR43, RGS19, NPB, CCL25, EGR2, TLR9, CENPM, SDAD1, KIF2C, PRMT1, AP2A2, POLR2L, SIN3A, RHOT1, CDK8, CD40LG, ITGAV, DRD4, NCBP1, CCR2, WNT3A, AURKB, TRMT11, DHX38, POLE, RGS18, ARHGEF4, WNT3, SNRNP200, PIK3CD, LEF1, HNRNPA2B1, OXT, SUGP1, ATR, PSME4, P2RY14, RPTOR, LPL, POLD1, RBBP4, DVL1, NFATC3, NCOA6, ADCY9, ARHGAP22, C5AR1, HEBP1, IL18, S1PR1, RHOA
Column: 13073_2019_657_MOESM2_ESM.xlsx-disease_modules-Ulcerative_colitis; 13073_2019_657_MOESM2_ESM.xlsx-UC_CD_randomized_elastic_net-Unnamed_14

Genes (259): OR2L2, TSR1, NCBP2, DRD4, U2AF1, OR6C76, OR1N2, RBMX, OR2G2, PPM1D, HNRNPM, PRPF4, SNRPG, GRK3, RBL1, POLR2C, APP, OR13C3, SRSF4, ANAPC5, POLR2G, OR6C3, DNAJC8, OR4C15, CDC40, OR1M1, RPL15, OR1K1, OR52E8, OR10A3, GNB2, TRH, GNAI1, OR6Y1, CPSF7, BCL2L1, OR56B1, PSMA1, DHX37, OR2V2, OR1F1, OR6M1, UBC, PTBP1, RAD9A, NOC2L, GNGT1, NMUR2, MAPK9, OR2K2, NUP160, ANAPC1, RHOT2, CCAR1, HNRNPL, PCBP1, SRSF5, CD2BP2, NUP188, OR52N4, SDAD1, OR10P1, YBX1, OR1D2, SRSF2, SRF, JUN, NPB, OR4B1, MAPK8, UBA52, OR2F2, OR6C74, IL10, OR3A3, OR6C75, CDK1, CASP3, FUS, POLR2L, OR2T6, OR6C65, HNRNPK, OR2T34, NFX1, NFATC2, OR4D1, NME3, GNG2, POLR2J, HNRNPR, OR1L1, TAS2R5, CDKN1A, OR52K2, PSMA3, MYOD1, UPF3B, GTF2F1, OR8I2, SRSF6, OR1A1, SOCS3, OR14I1, OR2D2, SRSF9, PSMA5, SUGP1, OR5D18, POLR1F, OR10H5, TP53, OR7G2, HNRNPA2B1, OR2AG2, ARHGAP19, OR8B8, OR5A2, NBN, DHX38, OR4F6, OR2T1, OR51G1, PIK3CA, SF3B5, OR2A5, JUNB, RPN1, NOTCH1, OR5L2, OR2AT4, CDK2, OR10G8, POLR2I, DDX23, OR4D2, OR6C70, IL2RG, SNRPA1, ARHGEF12, OR6X1, SNRPA, LPAR5, RPS9, SRSF7, TSC2, ERCC5, RASGRF2, OR4D10, RPA1, PRPF8, SMAD7, OR8B3, APRT, SNRPD2, GNG7, HNRNPA1, OR5A1, GNAL, OR10G9, PAPOLA, OR2M3, OR6K2, OR5H6, GNG13, OR2B2, ADCY7, CSTF2, DHX9, OR10H1, PRKDC, OR10G4, ATM, OR9Q2, OR2L8, OR7G1, OR6N1, SF3A1, ERCC6, POLR2F, NCBP1, OR51G2, STAT3, CPSF3, OR14A16, SF3A3, ANAPC10, SF3A2, SNRPB, POLR2K, OR7C2, OR2M7, OR10W1, RAD17, OR4L1, NUP50, OR2G3, WDR46, AAAS, PHF5A, OR51I2, MCL1, TCEA1, OR1L3, OR2L5, OR51V1, SNRNP40, MAPK14, OR52E2, MAPK3, HNRNPUL1, NUDT21, MMP1, OR1L6, SNRNP200, OR4F21, GTF2F2, OR52J3, GNRH1, CSTF3, OR10J5, UBE2E1, OR6N2, OR5D16, SEC61A1, OR2A2, GNG3, OR4C6, MAGOH, OR4D6, SF3B6, NPR2, PRPF6, OR2T27, OR2A12, EFTUD2, HNRNPF, RBM5, POLR2B, POLR2E, OR5H1, NUP85, PSME3, OR4A47, OR2G6, OR10H4, OR4K14, ANAPC2, OR2AG1, OR2D3, SF3B2, OR10J1, NUP35, ALYREF, OR4M1, SF3B3, SRRM1, OR52I2, OR10K1
Column: 13073_2019_657_MOESM2_ESM.xlsx-disease_modules-Obesity

Genes (89): S1PR4, POLR2C, MED11, RELA, ITGAV, CENPE, CD40LG, PTGS2, CLASP2, PSME1, EZR, MTNR1B, CXCR4, TLR9, B9D2, CDK19, DRD4, JAK3, ACTA1, GPR17, P2RY14, AP1B1, CDKN1A, CXCL9, HLA-DRB1, CXCL8, FPR2, PIK3CG, HDAC3, CCL25, HEBP1, S1PR1, TRIO, OPRL1, PMCH, ITGB2, RGS18, NPB, P2RY13, TNF, CCL20, CXCL16, RGS19, APP, P2RY6, FFAR3, NMS, HNRNPA2B1, CXCL2, NMUR1, TAS2R5, HRH1, CD36, LPAR5, CCR2, CXCL1, EGR2, CXCL3, KLHL12, TAS2R43, RHOA, C5AR1, C3AR1, ADCY9, TAS2R60, FPR3, YBX1, OXER1, MED23, ICAM1, CXCL11, ANXA1, GNA15, ARHGEF7, RGS1, FOXO1, IL1B, AHCTF1, HNRNPL, NCBP1, VAV3, PSMB1, POLR2L, PIK3R5, HNRNPF, LPAR2, NMUR2, FFAR2, POLR2I
Column: 13073_2019_657_MOESM2_ESM.xlsx-UC_CD_randomized_elastic_net-Unnamed_2

Genes (2095): CALHM2, MMP16, RFLNB, CHST4, RARRES2, GASK1B, CRMP1, HEY1, BTBD16, GABRE, ENG, CARD9, RPL39L, RNASE1, PDZK1, EPHB1, PTPRZ1, HNF4G, CTSF, DUSP4, ZNF385B, CHST7, OXGR1, C11orf96, CYSRT1, CYB5R2, C8G, SLAIN1, TRIB2, TNFAIP3, HMGCS2, BICDL2, KRT13, TSPAN7, KLK10, SLFN12, MT1X, SLC6A9, LCN2, TSPAN12, PCSK5, ACE2, SRGAP2C, TPPP3, VNN1, CRABP2, GBP2, GJB1, COXFA4L3, SLC7A7, CD200, STEAP1B, MAD1L1, LAT, PLCB4, SPATA18, PCDHA1, ETV1, CDA, SLC3A1, PPP1R18, ENO2, VANGL2, GAS2, LOC102724197, CD59, PEG10, RGMB, LOC101927345, ABAT, NOD2, HLA-DQB1, PPM1E, OLR1, SNAP25, SMIM24, MUC3B, CDHR1, DDIT3, CCN2, GAGE2D, ZFPM2, GAGE12C, SH3GL2, NPTX2, SDC3, ID3, ATP11C, IGFBP3, LY6D, PNPLA3, P2RY2, TPK1, PLXDC2, SMTNL2, ZNF556, AGTR1, REV3L, BCHE, PTPRH, RAB39A, HYAL1, NRROS, BLACAT1, GPM6B, NID2, WNT5A, RAMP2, ENOX1, BST2, PCDHGA7, ARHGEF17, ZNF488, NES, GAL3ST4, NDNF, LAMC2, TNFRSF19, AKT3, VIM, FGF2, RAPGEF4, LRRC36, S100A2, HAVCR1, BEST4, CLGN, LRRC34, DSG3, HMOX1, SPINK13, AFAP1L2, HSPA6, ROPN1, ASB4, ZBTB20, ADA, BCO1, BCAT1, UPK1A, PLA2G10, LETM2, PRSS2, SOX13, GALNT14, ZBTB7C, CD82, SRGAP2B, ABCA12, ERG, UGT1A7, CCR6, KCNH2, SERPINI1, CYTL1, SLC10A4, PSMB9, PNLIPRP3, UNC5B, ANGPTL4, TCAF2, PCDHA8, PCDHGA12, LHX2, ADRA2C, CRABP1, PDK3, CST6, SLC16A10, HDAC4, CST4, ETS1, ODAM, HSD3B7, KIF7, ITGA4, MPP1, HSD17B6, SLC22A11, SRPX2, HLA-DRA, MAP1LC3C, NREP, KCNN4, GREM1, ENTPD7, FOXC1, F3, PCDHGB5, TDRD9, ZFP57, TMEM145, LRRK2, USP9Y, NEXN, ISX, GSTT2, SOSTDC1, OARD1, CDH12, PLP1, TNFRSF6B, ALDH1A2, CADM1, CARD6, AQP11, NPW, ERVMER34-1, ADGRF4, GFRA3, MUC2, DUSP5, CALML3, SELENOM, CHI3L1, GABRA2, PCDHA12, CD36, ZNF438, SYNM, HS6ST2, GGT6, DACH2, PPP1R36, TFAP2B, FCGRT, LRATD1, IGFL2, CHST10, KIF3C, BDKRB2, PLBD1, PBX1, KANK4, RORA, MAP7D2, TAGLN, P3H2, NKD1, SNCA, USH1C, SMIM31, SLC16A6, TRIM71, NRN1, SLC23A1, PSTPIP2, IFIT3, GAGE12G, ZFP69B, LIMK2, NRTN, APOE, ST6GALNAC2, CSAG3, NECTIN4, PLA2G2A, RBM20, TRIM31, CPOX, CCR1, CDK15, TMEM170B, HTRA1, CEMIP, PKDCC, CLRN3, ANKRD6, UGT1A5, RNF182, CLEC11A, MAP1B, ARL11, TRIM6, OLFM4, ANKRD29, TNFAIP2, DISP2, ASB9, MRLN, PLOD2, FABP7, PDE4D, GNB4, WT1, ANTXR2, COCH, OAS2, KIZ, INPP5F, CLDN11, PSG5, MX1, HPGD, COL13A1, S100A3, LRRN3, PLA1A, TNFRSF11A, HSD17B1, ST3GAL5, NAMPT, LAMB3, CXCR4, PRSS33, F2, CLIC3, GAGE2C, NAT2, STK32C, LACC1, ADIRF, BMP2, SMAD7, PCOLCE, CDHR5, COLGALT2, CBS, UGT1A3, ZSWIM5, TMCC2, EID2B, ACSL6, NLRC5, PAPSS2, KRTAP4-1, REEP1, RPRM, PLTP, NR3C1, HABP2, ZNF827, ARG2, SMOC1, CD163L1, PSG2, MYH7B, GNAL, HOXC13, GJA1, PLAT, GAGE2E, FFAR4, TIMP4, GALNT5, UCHL1, PCDHGA4, ADGRB2, TRIM51, FIBCD1, CD109, DHRS2, ANKRD28, SMOC2, PPP1R14A, SPINK6, TGM3, FAM3D, SCG2, AQP1, TUBB2B, CABS1, CELF2, CPED1, CEACAM1, GPX7, LCP1, ATP7B, SDCBP2, ICAM1, ACTA1, ANO9, GC, ANKRD36B, LAMA1, NYNRIN, CEACAM7, APOD, CCDC178, PRAC2, ABCB1, CAVIN3, PTGER2, IGSF8, ERFE, SLC46A1, ARHGEF19, TNC, PADI1, HBE1, VTN, CDC42EP5, SFRP1, CRIPTO, COL17A1, HOXD10, TRIM9, TOGARAM1, EDNRB, FBLN1, SGK1, ITGA5, PLAAT1, UTS2, BNC2, ARHGAP28, CFAP300, PROM1, L1CAM, HERC5, RAPGEFL1, A2M, MYO15A, ANKLE1, IGF2BP1, METRN, RAB26, MTA2, GSDME, PIWIL1, TTC7B, ATP6V1C2, P2RX7, RXRG, BAALC, GAGE12J, APOC1, NHS, UGT1A10, GABRB3, CLMN, ARHGAP22, HDC, SERPINE1, DCLK1, NKX3-1, GDPD5, CA9, NPAS2, ADGRG2, TMEM150C, H2BC21, DPEP1, GPAT2, ITPR1, OSBPL6, RASA4, MCAM, TET1, MKX, SCN5A, MAGEA6, EMP1, IRF8, KISS1R, ADRA2A, RLBP1, TNS4, TMSB15A, WTIP, HCN1, FGF20, MMP28, GNG11, TMEM52B, PTGES, SPAG17, EGLN3, RAD51D, FAP, CFI, CCDC3, PRKCQ, L3MBTL3, MPP7, SGCE, NRP2, FUT6, DNER, EN2, RNF183, PCOLCE2, TXNIP, CTNNA2, CAPN6, TTR, WNT16, FUT3, APELA, PCDHA11, MGAT4A, DIO3, PTPRM, WNK4, PROX1, APBA2, FILIP1L, C4orf36, THBS1, SCGN, OSR1, HSPA1A, RTN1, KRTAP3-1, FAIM2, BTNL3, CRIP2, ACP5, ONECUT2, COL9A3, GPX2, SULT2B1, CCL28, PRKACB, ERRFI1, MUCL1, SLFN5, PIP5KL1, DIRAS3, MATN3, ATP10B, GPC5, ITPRIPL1, LPIN1, CRYAB, BMP5, ST8SIA1, PCDHGA9, CYP1B1, GAGE2A, MLLT11, KLK8, SLPI, G0S2, STK31, BCL11B, TTC9, LHFPL6, SALL2, CPQ, CMTM3, RBP1, NRK, SIDT1, PTPRR, DKK4, DGKA, EML1, FOLR1, APLP1, PEX39, CPLX1, ACSM3, MMP1, PCDHB7, PLLP, FOXP4, GJC1, TUSC3, SLC2A1, CRACR2B, ZNF536, OSTM1, SPESP1, PROK1, RUBCNL, CST3, UGT1A1, KDM7A, SPANXC, TMEM45A, ZFP3, LGALS2, SAA1, DDX43, COLEC12, STK32B, SERPIND1, CITED1, IYD, CPN1, COL4A1, AGT, SLC39A5, RAI14, CRELD1, FOXG1, COL16A1, FCRLB, FOSB, MAOA, PCDHGA6, TSPAN33, IFFO1, LHPP, REG4, ARMCX1, LGALS7, ICAM2, CYP3A5, ZFP37, SLC26A3, RASGEF1A, AMOTL1, LAMA2, IFI6, VWA5A, VSIG2, MT1M, HAS2, ARMCX2, STRIP2, PLA2G4A, INHBE, ADAMTS17, SHISA9, AZGP1, POU3F3, ANXA10, AMDHD1, TMPRSS3, JAZF1, DAAM2, CCDC80, SLC1A3, BGN, NANOS1, KRT71, CAP2, KRT5, NKD2, LPAR5, EHD2, PCDHB5, APOA1, HLA-DRB3, BDNF, SLC4A8, TMTC2, CYBRD1, SMKR1, RARRES1, EPHB6, GPC4, SEC16B, HOXD11, ZG16B, ANXA8, SLC17A9, IGFBP6, CORO2B, SLC45A3, ABHD12B, STX19, SAA2, LGR6, CSN3, RAB22A, NTS, GADD45G, FFAR2, BTLA, FABP1, NCF2, TNNT1, MYOM3, TLDC2, FAM110C, AXL, KCNJ3, NDN, GPC1, PCDHGC5, NRG4, OAS1, COL3A1, C12orf56, STS, ERICH5, ISL1, FGD1, RRAGD, SERPINA1, MERTK, MYT1, OXTR, SLC16A7, TSPAN2, SLC4A3, PIK3AP1, AFAP1L1, GNE, WFS1, FHDC1, EMX2, SAMD5, NDRG1, SRPX, TNFRSF14, PCDHGC4, SYTL5, AR, EIF1AY, TUBB6, C4BPB, LZTS3, TP53INP2, FOXA3, KLRC1, DUSP18, KRT20, ATP10D, SOX30, SLC47A1, SULT1B1, TAMALIN, SCEL, TNFSF15, JUP, P2RY6, SPRR2B, GAMT, CRYM, ERN2, OLFML3, PLAC8, JCHAIN, MITF, HSD3B1, FCRLA, GFPT2, TBC1D19, SPATS1, XAF1, C3orf70, AADAC, IL1RN, S100B, SPON1, BACE2, ITGA3, GAGE13, CCDC146, LPXN, NINJ2, LIPC, PCP4, ANKRD1, NOX1, MDFIC, SYCE2, AHRR, MAMDC2, CD274, MSRB3, PI15, DNAAF3, HOXC9, SEMA3E, NLRP2, LRRC2, IGFL1, PPP1R1B, NOXO1, C4BPA, S100A1, PCDHGB1, PDZRN3, HOXA13, SERPINE2, IL32, COL6A2, SAMD9L, CCL26, TNFRSF10C, TICAM2, ESAM, TNFRSF11B, SLC2A3, SLC16A4, PLPP4, GGTLC1, RGS4, CEBPA, SMAD9, RASSF10, ANG, SERPINH1, PCDHB14, SPNS2, PSG11, INSC, PDE4B, DSC3, SOX8, ELF5, VGLL1, STX16, OGN, TMEM200B, SYTL2, DMRT2, STK38L, BCL11A, SAMD13, SLC26A9, RAB38, SIGLEC6, FREM2, FZD1, KRT23, LAMB1, EGR3, TBXAS1, RNF150, ZCCHC24, MEP1B, TMCC3, FRMD6, RAB7B, CUBN, CDKN1A, CCDC122, TCP11, AMT, CCK, TCIM, GPR15LG, CEL, FRY, PPARGC1A, SEMA3A, CCDC9B, ANKRD44, PTPN20, SPON2, TMEM255A, LRRC19, GUCY2C, KCNS3, ASPNAT, SLITRK6, CAPN8, ENPP2, MAGEH1, BNIP3, ZNF415, SLC16A5, PAMR1, UPP1, CHEK2, HLA-DPA1, SLC2A12, SAA2-SAA4, PYCARD, BATF3, LURAP1L, SYNGR3, CTSV, LIMS3, FNDC10, VSIG10L, EDAR, IL1RAP, CBFA2T3, CALHM3, C16orf54, LRRN1, NUAK1, BEX4, IFITM1, FBP1, CST7, KRT31, PCDH20, TUSC1, TGFBI, ST6GALNAC1, LIAT1, IFIT2, GLDC, CHGB, CDX1, NEUROG3, ADAM23, TFEB, ELOVL2, TFCP2L1, SKAP1, BASP1, APOC3, IL33, HOXC12, HS3ST3A1, FGD5, RUNX3, WIPF1, MAGEA1, RBP7, COL5A2, GMPR, BAIAP2L2, SRGN, IHH, FHL1, TLR2, PCDHGA2, STARD13, UGT1A6, CAPRIN2, MT1E, RHBDL2, PCDHB2, AMIGO2, CDH2, ANKS4B, PCDHGA10, MTRF1, OR2A7, GLIPR2, HOXC4, CYP24A1, CPE, GATA3, CYP4F3, LRG1, FOXL2, MSN, NUDT11, CNTNAP1, DEFB1, EVI2A, NELL2, MBNL3, KHDRBS3, SPINK5, H1-2, PPP1R14D, EPB41L3, RLN2, FSTL1, SLC22A15, TGM5, TFAP2A, BEX5, IL1RAPL1, HRCT1, SFRP5, PCDHGB4, STXBP1, CHN2, GMFG, TMEFF1, TM4SF4, ANO1, BEX2, BFSP1, VILL, GLT8D2, HID1, STRA6, TMEM140, GPRASP2, UFSP1, MEP1A, C10orf143, FXYD6, ALX1, NXPH1, SLC6A20, PHACTR3, BCL2L15, METTL27, PDGFRL, CADPS, FARS2, CTXN1, ARSL, CLIP4, CLDN1, AKAP19, FRMD3, RAB37, IGFBP1, RAB36, ATP6V0A4, CXCL3, NFATC2, BMX, MEGF6, GBP3, DSG1, GTSF1, FGB, DHRS9, PDP1, RHOJ, EFHD1, LYZ, RASA4B, ZNF331, CCL20, AIF1L, HGF, SLC43A3, KLRC4, GPC6, PSCA, PFKFB4, PLAAT5, RAB39B, TSPOAP1, TTYH2, ARL14, ST3GAL1, S100A4, HEG1, TOX2, PCDHGB7, LY6G6C, ECM1, MAGEA3, AOAH, GABRP, GNAI1, SLC7A8, C2, GOLGA7B, SDR16C5, SPRR3, IL2RG, HYCC1, CRYL1, FBXL7, ZNF516, ABLIM3, CLDN2, CYP4X1, ELAVL2, RBPMS2, KDM5D, GCNT2, CLDN10, C2CD2, DUOX2, HHEX, KLK1, GAGE2B, LOXL3, STEAP4, PALM3, C1orf105, SFTA2, SH2D2A, CCT6B, PCDHGB3, MMP14, SYNGR1, CACNA2D4, PRKAR2B, UGT1A8, ZNF655, PPP1R14C, STC2, IRX2, RELL2, MCOLN3, ABCG2, GAGE8, PRSS1, PRICKLE2, CKMT2, ILDR2, FSD1, CPNE8, DDR2, RASL10B, MOK, FOXF2, CHST15, SLC6A15, PRKCD, DMKN, GPR87, SPRR1B, ZNF134, ZEB1, ACOX2, ARHGDIB, CDYL2, VTCN1, KIF26A, RTL8C, FGFBP1, LIFR, WIF1, BTNL8, ASPSCR1, LRFN1, EMP3, PPP1R3C, GATA2, ECHDC3, OR51B4, MYRFL, GAGE12F, OLIG1, HLA-DRB1, CYP1A1, FOS, PLOD3, FAS, NCKAP5, CCDC50, SPARC, DCT, PLEKHO1, ITGA7, DGAT2, CYP4F12, PCDHGA3, SLCO2B1, OTULINL, CREG2, ROPN1B, MEF2C, SMPD3, SHISA4, HKDC1, GNA15, IRS1, OGDHL, SLC38A5, ABCG1, FLNC, ASPRV1, CTSO, TGM2, EGFL7, SLC16A14, PDE2A, RAC2, CA12, EGF, CTSS, GRM8, IL22RA1, ZMAT3, SELENBP1, FCHO1, DCDC2, NEFL, DAPK1, UGT1A9, CLEC3A, STOM, AKR1C3, TNFSF4, CLSTN2, MUC20, TCN1, IGDCC3, IRX5, GAGE5, TMEM74B, CIART, PDGFA, CD74, SESTD1, GPC3, MOXD1, FGD3, MAFB, CDIP1, IL6R, F5, CDX2, STAG3, KITLG, CNGA1, LIX1, PRAC1, NIBAN1, MCTP1, APOBEC1, DMRTA2, OSMR, BLNK, ZBED2, PCDH7, NPC1, IGFBP7, GPA33, MPDZ, BTC, GABARAPL1, CD14, CCDC170, LOXL4, H2AJ, CES2, SLC9A2, PLAAT4, LBH, CALCA, MGLL, IGFBP5, ITGB6, SULF2, GPR35, POU4F1, AKR1C2, NOTUM, FZD10, CKMT1B, CHL1, CALD1, TNFSF13, SLC38A4, AIM2, FA2H, AASS, KRT6C, RPS4Y1, KIF21B, LYPD6B, OVGP1, LRGUK, UPK3A, GALNT18, SHC2, MAGEA12, IL13RA2, ZAP70, EPHB2, ARNT2, ADTRP, SLC24A3, NALF2, PYROXD2, PPFIA4, LINGO1, PDE8B, BHLHE41, KIRREL1, CLIC5, CNRIP1, TFAP2C, GPR137B, CPVL, CLMP, PCDHB11, PCDHGB6, SGPP2, FCGBP, LAMP3, KCTD12, PLA2G7, DPP4, DOCK10, MCC, SPRR1A, PCDHB16, GIMAP2, IL7, ASPHD1, BATF, BRINP3, MAP1LC3A, PAG1, PCDHGA5, STC1, NLGN1, SLC35B4, COL2A1, FAM131B, DLX2, C10orf90, ELL2, RHOBTB1, CTAG2, PARP9, WDR91, SYT13, TTC28, VLDLR, XKRX, QKI, NALF1, PDZK1IP1, GPR37, ARHGEF26, FLRT3, ITPKA, TMEM200A, FHIT, DCUN1D3, POU2AF3, IFIT1, LIX1L, ZNF185, SMURF2, SPRY4, CAV1, SPP1, PCDHB10, CHN1, LIPH, TINAG, ALDH3A1, CTHRC1, CAPN3, SERPINA3, SUGCT, SYNPR, FN1, TMTC4, FIGN, RNF175, SLC37A3, CSGALNACT1, KRT6B, CLDN18, KLHL13, NOVA1, SLC15A3, GPRC5A, NR1I2, ATL1, SLC52A3, OR51E1, UCN2, C6orf141, CRISPLD1, TENM2, TMTC1, SOWAHA, SESN2, ELK3, CRTAM, PXDN, TRIM22, SLC39A12, CCDC190, CXCL6, DNALI1, EBF1, LY96, ELAPOR2, MAGEB2, NR0B2, VAV3, GPER1, C11orf21, LEMD1, TDO2, PAK6, EPB41, PTGDS, BCL10, C20orf204, GSTM1, PRAME, HOXA11, NRIP3, PCDHGA8, STARD5, MFGE8, TNNC1, GCNT1, SGSH, KIT, DNMT3B, PLXNC1, HOXC11, TCF7, TWIST1, FPR3, BEAN1, LYPD3, CDH13, TMEM154, OPLAH, MYH10, MFAP2, SPOCD1, GRAMD1B, GAGE12B, PRODH, MREG, PRRX1, CNTNAP3B, IGFBPL1, TENT5C, DOK7, CHRM3, TRIM72, CRIP1, FYN, ZNF521, FGF3, MEIS1, FBXO17, DLX1, JAKMIP3, ELAC1, NPEPL1, TSPAN1, APOA2, CAPN12, HOMER2, TMEM176B, ASCL5, SLC2A2, HOXC10, CYGB, MPV17L, GCNT3, MMAB, FGF13, PI3, ST6GAL1, NUPR1, SERPINB2, FES, PCDHA4, BST1, SP5, HLA-DPB1, CBR3, ERLN, KCNH7, PHACTR1, MYB, RASSF6, CD68, HBA1, FGG, SLC48A1, PRAP1, CSTA, HEPH, SOCS2, FHOD3, RERGL, CNTNAP2, CXCL14, TBX2, RBP2, TFF3, ZNF420, GAGE12I, GBP1, B3GALNT1, IFI16, SLC26A2, LGSN, ADAMTS1, UGT1A4, MAP9, MAP2, UST, PKIB, RET, ZNF850, SRGAP2, FOXF1, ARID3A, MT1F, SBSPON, LAMA5, KCNK2, UPK2, RTP4, RAB27B, GEM, PRSS21, SLC38A11, PSAPL1, MFNG, WIPI1, AOC1, ALPG, INA, MLANA, ELAPOR1, MAP3K14, VCAN, NID1, ZNF304, FXYD3, LGALS4, CDK18, KCNQ1, KRT6A, DKK3, PASD1, NDP, CCN1, CXCL8, PRR9, SCARA3, RBM11, CTAG1B, FAM222A, BACH2, FKBP1B, GZMB, NGFR, ENGASE, RTBDN, RAB42, DDX60, ADGRF1, PRSS12, GSPT2, WWTR1, HHIP, PRF1, FAM117A, SPINK1, EFNA3, MUC1, WNT11, KCTD14, SH2B3, UTS2B, PSG7, SPANXA1, PCSK1N, FERMT2, SYT1, CHST5, TNS2, POPDC3, DUSP9, BANK1, CALB2, CLCN5, HSH2D, ALDOC, CBLN4, SLC22A3, PMEPA1, CHST6, ARHGAP6, LOXL1, NFE2, OLFM1, LTBP2, HLA-DRB4, ACTL8, SEC14L4, LPAR3, MYL9, PHETA2, CNTN1, CASP1, AHSG, DRC9, SNAI2, NAV1, CTTNBP2, ANXA13, PALM, LIN28B, NTSR1, ARRDC4, AKR1C4, SMIM22, ZNF512B, GHR, NR2F1, GNG4, PIGR, MED20, UGT2B4, FDCSP, EVL, NTN4, AKR1C1, KRT34, KCNAB2, RBM24, SLC51B, COL18A1, SIPA1L2, ADM, MTMR11, EEF1A2, RFX6, IL1R2, BGLAP, ABTB3, KLK7, HOXA1, NINL, ST6GALNAC4, NPPB, DPYSL3, C6orf132, NNMT, AKAP12, MUC5AC, ABCC2, PDGFC, EPHA4, CREB3L1, ATP8B2, TM4SF5, HBQ1, PLAG1, SLC5A1, PAX6, B3GALT5, PCDHB6, IER5L, SDK1, CCL24, PBX3, GAS7, ALPK3, SYNE4, CDKAL1, HSPA2, VIPR1, MX2, SERPINA4, TLE2, SEMA3G, PRSS23, RSAD2, SPANXB1, CCND2, VGF, CCL15, RNASE4, LAPTM5, A1CF, AKR1B1, NAGS, SLC27A6, RNF125, KLK12, KLK11, HAND1, CHFR, BCL2A1, PLAC1, ADCY7, SHROOM2, FUOM, SORBS1, RGN, CLMB, PMF1-BGLAP, TYRP1, TMEM163, CFTR, ANGPTL2, ROBO1, GRAMD2A, LRMDA, PKIG, INHBB, TCF7L1, AQP3, GAS6, MMP8, CNTD1, PROSER2, TMPRSS4, GZMA, ARL15, MYO1A, AFP, GAGE12D, WNT9A, HSD11B2, LRRN4, MISP3, C2CD4A, CPA2, SAMD9, PITX1, C1QTNF1, SNCG, ENTREP2, PCDHGC3, RUNDC3B, ZNF300, RTN2, RAMP1, GLI3, KDR, GPNMB, TM4SF20, RGS2, ISG20, ELOVL4, THBS2, DNAJC15, CYP2J2, HLA-DRB5, HDGFL3, UGT2A3, DACT1, OTUB2, MNS1, CHST9, SLC16A9, CST1, GPX3, TRPM8, SV2A, PLXNB3, SCIN, GIPC2, YBX2, MME, TGFB2, PHLDA3, SALL4, ARID3B, MAGEE1, ZFY, H2AC6, PLSCR4, MUC13, CMPK2, TARS2, MTSS1, TFPI, DDIT4L, HES6, CD79A, CHAC1, GAGE4, CFH, HMCN1, CCPG1, CAB39L, WASF3, PKIA, SLC35D3, TRPV2, HMX2, CTSE, CFD, ZNF711, MOGAT3, NBEA, KIF13B, ANKRD33B, PNMA2, NOSTRIN, FZD8, CHP2, FGA, SELENOP, APOBEC3G, FGF19, IL18, DZIP1, KLHDC9, SEMG1, GALC, SLC19A3, CXCL5, LUM, DACH1, SI, WNT10B, ACKR4, RAB31, LRRC31, PAX4, PRSS35, SETBP1, FAM149A, HOXB2, CSRP2, SMARCA1, HEPACAM2, POTEM, GRHL3, CTH, LGR5, LRP2, AGR3, KCNJ8, TENT5B, GK, EMILIN1, BAAT, TUBA1A, FUT1, RIMKLB, TLR4, DDC, DEGS2, EDN1, SHC4, ART3, ZNF750, LAIR2, PON3, CYP39A1, LGALS1, RNF39, GFOD1, TMEM47, NTRK1, ROR1, PLCB1, ADAMTSL2, INSM1, PPBP, NFIA, GXYLT2, PLEKHS1, DOCK11, TYR, WDFY2, CHRNB1, PHYHIPL, POU3F2, TFF2, BICC1, NMUR2, C2orf72, REPS2, SLCO5A1, TMED6, SPATA2, SPINK4, PARVB, TLCD2, SLCO1B3, LIMS2, TFEC, ST6GAL2, PLAU, PF4, COL1A2, CAVIN2, TMEM176A, TMEM92, CCDC88A, ST3GAL6, STX1A, SHISA2, BCAS1, ANKRD40CL, PCDHGA11, CST2, S100A9, RAB34, FOXO6, GLIPR1, CPS1, ALPP, MMRN2, HLA-DMA, STMN3, FAM151A, PCK1, OASL, CXCL1, JUN, RSPH1, DKK1, ESRRG, CLEC2B, CALB1, MDFI, KLRC3, ANXA9, ERP27, IRX3, FGF9, GSTM2, SERTAD4, MMP7, LYST, SGK2, CTSL, NRCAM, MIA, KAT2B, KRT40, RAB3B, PCDH19, PCDHA13, C6orf15, SLC46A3, CDKN1C, HSD17B2, PLA2G2C, MFSD12, RASL11A, ST6GALNAC3, NEURL1B, BTN1A1, EPHA8, LY6G6D, NGEF, COL12A1, CES1, FCMR, TCEA3, SASH1, NAV3, FOXA1, SP6, AKR1B10, RPS6KA2, MLIP, SCG5, UNC5CL, MAGEA2, HOXD13, PCSK9, GAGE12E, CASP5, SIGLEC15, ADAP2, FAM3B, LMTK3, CORO1A, ACY3, SPSB1, RAC3, LRP12, ZC3H12D, CYP4F11, SNORC, APOH, TMEM158, CACNA2D1, BMP7, LFNG, SHF, SLIT2, GYPC, TMEM35A, PKP1, NINJ1, EPSTI1, TIMP3, CYP27A1, PAX3, EPS8L1, SIRPA, RASGRP1, GAGE7, SCARF1, SERPINF1, TTC39B, PCDHA7, APOB, GLRX, CDHR2, REN, GPR155, ZNF615, LCK, SDC2, CRLF1, GNG7, EYA1, LRATD2, TNFSF9, SCRG1, PCDHGB2, ARMC12, PLEKHG1, SLC2A10, SLFN11, CXCL11, P2RY1, THBS4, PTGS2, TIAM1, TMPRSS11E, GAGE12H, S100A5, SECTM1, CNTN4, ABCA3, NR4A2, MAN1C1, FBXO6, SPINK7, ENPP5, ATP2B4, PSG1, PAGE4, MMP17, LRP4, MRAP2, PWWP3B, PSG9, MSLN, SOX10, ZC3H12A, ZNF114, PTPRN2, LRRC66, CAPN9, PAQR5, IGF2, GOLT1A, AHCYL2, NEK5, GRB14, CSPG4, BTG2, DNAJC12, KRT80, HSD17B14, SEMA5A, NECTIN3, PMCH, GDPD3, CYP2B6, DEFA5, SLC44A4, TNFSF10, CXCR3, RBP4, KCNJ2, PLAGL1, TUBAL3, IL20RB, GPRASP3, HMGN5, GAGE1, TNFRSF18, SPHK1, CYP27C1, CHST11, SPANXA2, TFF1, LGALS9, AEBP1, GUCA2A, SPNS3, APCDD1, DNAAF9, ZNF883, SLC27A1, PTPN7, LRRC75A, PKNOX2, IL15, FMOD, RIBC2, TLX1, CEP15, TRIM7, MEX3B, ALDH1A3, IFI44L, POGLUT2, C8orf88, DSTYK, CEACAM6, GAD1, GYG2, UBXN10, REG1A, GAGE6, IFI27, TKTL1, MMP24, ETNK2, KRT222, SLC6A14, ARHGAP4, PARM1, NME5, MYO15B, EMB, PDE10A, ERO1B, PCDHGA1, FST, CEACAM5, ITGA10, TCF4, FADS1, CAPN5, IL10, FAM229B
Column: 13073_2019_657_MOESM2_ESM.xlsx-ColonCellLines_GSE10843-GeneSymbol

Paper: PMC6664760 (part 3 of 3)
